Source: Rummagene, which extracts columns of genes from supplementary tables. Genes are given as human symbols even where the study used another organism, and not in the table's order.

Genes (37): ABCB4 ABCC4 AKR1C1 AKR1C2 ARAP1 ARNT2 ASS1 BBC3 BCL9L BMP1 CARS1 CD59 CEACAM6 CFL1 CTNNA1 CYP2B6 CYP3A5 CYP4F12 DOCK1 EIF5 ELK1 GLDC H1-4 HDAC7 KCNK5 OSBP2 PAPSS2 PFAS SLC40A1 SULT1B1 TEAD2 TESMIN TGIF2 UGT1A1 UGT1A5 XRCC5 ZNF281
Column: gkn1047.nxml--Genomic_region
Caption: binding (>5-fold binding relative to the negative control region) were selected for further testing (**Table 1**)  Tags/Clusters from discovery approach selected for further analysisCYP3A4 (PXRE)CYP2B6UGT1A1MDR1CARSOSBP2PFASCD59CEACAM6DOCK1FLJ10986CYP4F12CYP3A5CYP3A5P2/CYP3A4ABCC4SULT1B1SLC40A1KCNK5UGT1A5AKR1C1AKR1C2CYP2C8 (gene)CYP2C8 (downstream)PAPSS2HDAC7ATEAD2HIST1H1EBMP1CFL1EIF5TGIF2BBC3CLGGLDCABCB4CENTD2ZNF281BCL9LARNT2ASS1CTNNA1ELK1MTL5WTXRCC5

Genes (16): ABCB4 ABCC4 BCL9L BMP1 CARS1 CD59 CFL1 CYP3A5 CYP4F12 EIF5 GCKR GLDC GSTT1 SLC40A1 TGIF2 UGT1A5
Column: gkn1047.nxml--Binding_site_ID

Genes (357): ABCB1 ABCC1 ABI3BP ACACA ACOX2 ACOX3 ACTN1 ACVR1 ADAMTSL1 ADAMTSL4 ADARB2 ADCY5 AKAP17A AKR1C1 AKR1C2 ALG1 ANO6 ANOS1 ANXA2 AOAH AOPEP AP1G1 AP2A2 APMAP APOL1 ARAP1 ARAP3 ARFGEF2 ARHGAP18 ARHGAP26 ARHGEF28 ARID1A ARID3C ARNT2 ASMT ASMTL ASS1 ATF4 ATG4C ATOH8 ATP13A1 ATP4A ATXN10 AURKB AUTS2 B4GALT1 BABAM2 BBC3 BCAS3 BCL9L BMP8B BPHL C3 CA11 CA12 CACNA1C CACNA2D3 CACNG2 CAMSAP1 CAMTA1 CAPRIN1 CCDC102B CCM2L CCNY CDH13 CDH23 CDK5RAP2 CDKAL1 CES1 CFL1 CHN2 CLMN CLMP CNTNAP2 COP1 COPS3 CPEB3 CRCP CSHL1 CSMD1 CSMD3 CTNND2 CYP2C8 CYP3A4 CYP4F12 DAAM2 DAB1 DAPK1 DBP DGLUCY DIP2C DMD DNAAF2 DNAAF4 DOCK1 DOCK9 DPF3 DST DTX4 EEF2KMT EFEMP2 EIF2S1 EIPR1 EPHA2 EPHX1 ERP44 EXOC6B FAM167A FBXW11 FHIT FKBP6 FLNB FMN2 FNDC1 FOCAD FOXA2 FOXN3 FOXP1 GABBR2 GADD45B GALNT14 GALT GAREM1 GATAD2A GBF1 GFOD1 GGT1 GH1 GLDC GLE1 GNAQ GOLGA1 GORASP1 GPC5 GPR108 GPSM1 GRHL1 GRHL2 GRM1 GRM4 GSE1 GSK3B HABP2 HDGF HHAT HIP1 HIVEP3 HK3 HNRNPC HP HPCA HSD17B14 HTT ICA1L IER2 IGFBP2 IL6R IMPDH2 INPP5A IP6K3 ITPRIP KATNIP KCND3 KCNG2 KCNK5 KCNN3 KCNQ1 KCNQ3 KCNV2 KLF2 KLHL29 KRT12 LAPTM4B LARGE1 LMAN2L LPA LPIN2 LRBA LRFN2 LRP1B LRR1 LRRC8D LTBP1 MACROD1 MAGI1 MAP2K1 MAP3K20 MARK1 MC2R ME3 MED13L MED29 MGAM MGAT2 MICAL3 MLPH MOGAT2 MSI2 MTHFD1L MTSS1 MUC3B MUC4 MUC6 MUS81 MYH9 MYO18A MYO1E MYT1L NEDD4L NFIC NOD2 NOS1AP NPAS3 NRAP NRXN2 NSUN5 NXPH1 PALD1 PAPSS2 PARD3B PATJ PDE10A PDE4DIP PDLIM5 PEPD PHF14 PHF2 PIK3C2G PINX1 PLCE1 PLEK2 PLEKHA2 PLEKHA4 PMM1 PNKD POM121 POU2F3 PPP2R2B PRICKLE3 PRKCE PRKCH PRKCZ PRKN PRLR PROM1 PROSER2 PRXL2A PSAP PTPRE PTPRG PTPRN2 PTPRT PXDN RAD51B RAET1G RAP1A RAPGEF4 RARB RASSF3 RBFOX1 RBMS1 RFTN1 RGS6 ROR2 RPL36AL RPN1 RPS13 RYR3 SART1 SCFD2 SCNN1A SCNN1B SDK1 SEC11A SEMA5A SERP2 SGPP1 SHANK1 SIGMAR1 SLC17A9 SLC25A13 SLC38A1 SLC40A1 SLC43A1 SLC6A3 SLC9A9 SMAP1 SMC5 SMS SNRPD3 SNRPN SNTG1 SNURF SNX20 SORBS2 SORCS1 SPAG11B SPHK2 SSBP3 STAT5B SUFU SVIL SYK SYP SYT2 TAF15 TAF2 TBC1D14 TBX15 TEAD1 TEAD2 TINCR TK2 TLE2 TLN1 TMEM123 TMEM131 TMEM131L TMEM245 TMEM54 TMEM63C TNFRSF1A TNIP2 TNRC6A TNS1 TPM4 TPX2 TRAF3IP3 TRIB2 TRPM2 TRPV2 TRPV3 TSSK6 TTC21A TTC7A TTPA TUBB TUFT1 UCHL3 UIMC1 UNC5A UPB1 VAMP4 VAMP7 VEGFC VENTX WDFY2 WDR6 WWC1 XPO6 ZBTB20 ZFHX3 ZFP36 ZFYVE26 ZMIZ1 ZNF212 ZNF281
Column: gkn1047_nar-02274-c-2008-File011.xls-including_upstream_downstream-Unnamed_3
Caption: [Supplementary Data]

Paper: PMC2651806
